Paper: PMC4477349
Gene lists read by software from the paper's tables and supplementary files (Rummagene). Names were converted to human gene symbols, whatever the organism studied; row order is not kept.

Column: db141715.nxml--Gene
Caption: nearly monomorphic (minor allele frequency <0.01) in Pimas and were not analyzed for association. **Table 1**  Association of variants with T2DM in Pima Indians and comparison with association in EuropeansRRNOTCH2PROX1GCKRBCL11AIRS1PPARGUBE2E2ADAMTS9ADCY5IGF2BP2ST6GALMAEAWFS1TMEM154ALR15ZBED3SSR1CDKAL1POU5F1ZFAND3DGKB-TMEM195JAZF1GCKGCC1-PAX4KLF14TP53INP1SLC30A8GLIS3PTPRDCDKN2BCHCHD9CDC123VPS26AHHEXTCF7L2KCNQ1KCNJ11CENTD2MNTR1BTSPAN8MPHOSPH9SPRY2C2CD4AHMG20AZFAND6AP3S2PRC1FTOSRRSLC16A11TCF2HNF4ADUSP9
Genes (47): IGF2BP2, GLIS3, VPS26A, IRS1, JAZF1, AP3S2, SSR1, ADAMTS9, CDKAL1, GCK, FTO, TSPAN8, PROX1, SRR, ADCY5, ZFAND6, SLC16A11, ARAP1, HNF4A, KCNQ1, ZFAND3, MAEA, HHEX, CDC123, SPRY2, UBE2E2, HNF1B, WFS1, CDKN2B, KLF14, ZBED3, TCF7L2, BCL11A, POU5F1, MPHOSPH9, PTPRD, C2CD4A, PPARG, SLC30A8, GCKR, HMG20A, TMEM154, TP53INP1, DUSP9, PRC1, NOTCH2, KCNJ11

Column: db141715.nxml--Associated_with_insulin_secretion
Genes (12): IGF2BP2, ZBED3, HHEX, GLIS3, PRC1, SRR, PPARG, CDC123, PROX1, ZFAND3, IRS1, KCNQ1
